Source: Rummagene, which extracts columns of genes from supplementary tables. Genes are given as human symbols even where the study used another organism, and not in the table's order.

Genes (72): CD38 ZNF146 PACSIN1 MYO15A ADD3 OSBPL5 PTCRA FBXO5 MICAL2 ARHGEF7 UMODL1 GNG4 HOXC4 AKAP13 CERS4 PRKCZ ST3GAL3 IFITM1 ITGA2 PDE9A ARSG TRPM8 GPR87 CREB5 CYRIA BOC LY86 EDN2 NEU4 ITGBL1 PIK3R5 GPR65 ITGAD CLEC12A CCL26 ASAP1 MALT1 TRPV4 FAM168A PXK DENND2B IGLL1 LPP KLHL30 DCUN1D3 FBH1 LSP1 N4BP3 GAS2L3 CD79B FAM53B CD72 RAET1E CHRNA6 FBXO32 COX14 SPRED2 CLMB BCAR3 LMNA CD79A PRF1 CLNK CTNNA2 CNTN5 ABCA4 JAK1 PLEKHG3 SLC14A2 GFY LINGO4 SEPTIN9
Column: 10238_2023_1053_MOESM9_ESM.xlsx-hypo_TSS_t1VSt0revert-Supplementary_Table_S7; 10238_2023_1053_MOESM9_ESM.xlsx-hypo_TSS_t1VSt0revert-Unnamed_3
Caption: Supplementary file9 (XLSX 46 KB)

Genes (16): FXYD2 ELFN2 CHRNA6 NDUFAF3 NFATC4 SIPA1L1 MECOM TRIM15 RFX2 FBXO5 CD38 SPRED2 SLC2A9 DALRD3 ANGPT4 GHR
Column: 10238_2023_1053_MOESM9_ESM.xlsx-hypo_TSS_t4t1VSt0stable-symbol; 10238_2023_1053_MOESM9_ESM.xlsx-hypo_TSS_t4t1VSt0stable-alias
Caption: Supplementary file9 (XLSX 46 KB)

Genes (150): VWA7 NCK2 TACC1 ERMAP CCNY PTPRA RNF144A LNPEP ST6GAL1 CMTM1 MICOS10-NBL1 CREB1 PRKAR1B KANK1 MYH9 FYN C1orf21 KSR1 MBNL1 SH2D3C DGKD PLAGL1 KCNJ15 RSKR PROM1 ADISSP CCDC50 CILP RNF2 CCER2 KMT5B FRYL TSPAN4 IP6K1 CELF1 WDFY1 BCLAF1 INPP4A RC3H2 CLK1 SUSD6 B3GALT4 RIPOR2 RNF216 CCND3 SLC23A2 IL21R ADI1 HDAC9 HECTD4 STAT5B FGFBP2 KANSL1 HNRNPC CPT1C AKNA PPP1R10 IL23A HNRNPM ITPR1 YPEL3 TNR CLASP1 MYO9B PPAN-P2RY11 TEK DNAJC13 DCTN1 NUP210L MAS1L EGF CMC2 UBXN11 IRAG1 ADCY7 TESPA1 FCHO1 CEP68 GNB5 TNK2 SIGIRR BEND7 WASF2 MYCT1 SGSM3 WDR53 GPSM2 KCTD11 PSMA6 KANK2 MPHOSPH9 NKAPL ARMH3 TRAF5 GPR183 TNFAIP8 TAL1 ZMYND8 TNS3 MED15 FUT6 HECW2 ANXA6 CSK KLC1 KLF12 KLHDC1 CPT1B AKT2 GPR17 CD53 ERLN PNISR KLHL9 PPAN HIVEP2 CERK CRAT DHRS2 ADGRE5 NRIP1 BACH2 KCNJ16 SIL1 OXR1 CRHBP SELENOP NCOR2 CTBP2 PRDM8 ARF1 RSPH6A NFIA TNIP1 PRUNE1 GUCY1B1 NR1D2 NEDD1 LIMS2 TNN UTS2B ZC3H7A DLGAP1 PREPL SREK1 NFIX RASSF9 ZBTB4 LIMS1 THAP4
Column: 10238_2023_1053_MOESM9_ESM.xlsx-hyper_t4t1vst0_stable-symbol; 10238_2023_1053_MOESM9_ESM.xlsx-hyper_t4t1vst0_stable-alias
Caption: Supplementary file9 (XLSX 46 KB)

Genes (289): ACVR2A SEL1L3 BAD SUN1 PTPN1 TMEM14A CFLAR ZNF358 PPAN POLR2C SH3GLB1 PACS1 VARS2 PISD SPECC1L ARHGEF18 RORC PATL2 ZNF25 CD320 TMC6 UBE2I TRERF1 FOXJ2 RFTN1 ZBTB4 CLCN6 MS4A5 MECOM IQSEC3 PNMA1 ZMIZ1 TNFRSF10A RBM12 MS4A4A WDR19 CYB561D2 RAI1 SKP2 CTBP2 IFT38 NMRAL1 HSP90AB1 ZFHX3 BTN3A2 CEP55 MBNL1 CCDC97 CHAD GNG3 CSK PEAR1 ZC3H7A MYD88 CLIP2 JADE1 MTHFR ART3 NEK7 SH3BP4 ZBTB7B TACSTD2 VWA7 CALCOCO1 MEPCE HPS4 INHBA GRB2 HIVEP3 TCP11L2 CXCL10 JAK1 ABHD13 HNRNPC BAZ2A TNFRSF18 JUP ZFP36L1 MAP2K1 AVP AHCYL2 ENO2 AP4S1 ZNF668 CHD4 HADH GAPT LCP1 MACROH2A1 NUP50 CELF1 CLEC2D CPLANE2 MAP3K14 CHRM1 RUFY1 TNS3 C1orf56 WASF2 CXCR6 ADGRG1 GNB1 LBX2 ALDOC CNOT12 LOC728743 UBA2 NOP2 CD48 CDC42 PPP1R10 CSRP1 EMC9 ADAR S1PR4 KDM6B JAK3 FPR1 TMEM223 EPS8L2 CCNB1IP1 STK40 PACSIN2 AMD1 SETD5 ANXA11 ARHGEF7 CLIP4 TESPA1 RHOF FYN GPR137 ZNF521 MAS1L HERC1 HPGDS ZBTB2 TRIM69 PLVAP CTBP1 PRKCQ ZNF710 CPNE1 SMAD1 HDLBP SELPLG FDX2 ZNF442 ACAA1 HECW1 EFNA4 THRA MACF1 GOT2 BEND7 PTK2B RHOT2 ATP2B4 CSNK1G3 C11orf21 CAP1 SMDT1 RALY HNRNPH1 ZNF577 APOBR RELT MST1R PIK3CD ECE1 LYN ETS1 XXYLT1 NCR1 MAP1S TP63 GPS2 PPM1A ARPC1B SRRD SH2B2 UBE2C SMOX TENT4A PRRT2 STAT3 TMEM218 IFFO1 SH3BP5 LRRC8D CRHBP ADNP ANKAR GNAZ KCTD11 MIDEAS PTGES3L-AARSD1 NAPEPLD STAP2 MYH9 ISG20 RASSF5 CPA3 SLAMF8 PTPN6 SIRAL2 AKR1C2 KHNYN EFNB3 ZNF655 PEX5 COLEC11 RARA NIN PRDM2 XPO1 CBFB PDK2 PPM1M NCOA7 BRWD1 ECI1 VWF PTGES3L GIT1 B4GALT1 CYTH4 SMIM29 MEF2D IRF2BPL AGO3 TMBIM1 STAT5A NACC1 TPM3 SACK1A GABBR1 PRDM8 SRGN MICA SGSM3 FLI1 CUEDC1 PLXNC1 DNAJC4 KMT5B ERCC6 PANO1 NECAB3 RAP1A PIP5K1B PRKAR1A TNFAIP3 CBLN3 PCGF3 HIVEP2 SELENOO KIF3B ING4 ELF1 TAB2 SEMA4C LPIN2 DNASE1L2 IGFLR1 SOX15 IDH1 THAP4 TSPAN4 NRIP1 SH2D7 RPP21 SNAPC5 LIAT1 MVP RAB7A SLC25A22 TAGLN2 LIMS1 SLC2A4RG DAZAP2 MUC1 HMOX2 FAM89B B3GALT4 TMEM204 ELMO1 ERCC4 ACKR1
Column: 10238_2023_1053_MOESM9_ESM.xlsx-hyper_TSS_t1VSt0revert-symbol; 10238_2023_1053_MOESM9_ESM.xlsx-hyper_TSS_t1VSt0revert-alias
Caption: Supplementary file9 (XLSX 46 KB)

Genes (685): ATM ABCA4 RBM47 GPR19 AMBRA1 ERCC6 CTRB1 PIEZO2 MPHOSPH9 SGMS1 CEP85L ZFP2 ARL5C KCNJ6 SH3TC2 RASSF9 ARHGDIB CLDN15 GNB4 RORC ZNF710 SORBS3 ZNF608 ETS1 KLHL9 HMHB1 SH3BP4 ACKR2 TIPARP LIAT1 LAG3 ZNF25 TAB2 GALNTL6 RIIAD1 ACOX2 MYCT1 RAD52 SMCO4 ADGRG7 NOP53 AIM2 CD180 MACC1 GRPEL2 ANXA4 INAVA SLC14A2 ACKR5 SEMA6A GBX2 CDH5 GAS1 NKX6-2 NIBAN2 MGMT RSPH9 TBX18 WSB2 LMNA SPAAR CMC2 RAB36 CORO1C DCP1B LMO4 ZNF19 RASGEF1A DCANP1 PER1 BCL2L2 TNR MYO1F HECW2 PDZK1IP1 SEMA5A ISL1 SRBD1 SLC16A14 PADI2 MAPK6 GIMAP8 PLEKHG3 EEF2K ADGRA1 FAM135B IDH1 FRRS1 VAMP2 ANO9 GSTA4 HACD4 PCYT1A GPRIN3 ZNF358 GBP2 TLR6 C1orf21 MAP1LC3B2 PODN TMEM216 DNAJB14 FCRL3 SF3A2 ARMH3 KANSL1 MICA FAM43A SRGN CASTOR1 SLC25A30 PLVAP MYO15B SPECC1 NAP1L4 KRABD2 ALDOC LSM12 AVP UBA2 PDGFRB PPP2R5B EXOC2 CRHBP LCP1 OSBPL6 PLXNB2 SMDT1 HOXC4 L3MBTL4 LPIN2 SLC25A22 GATAD2A NOSIP KDM4B PTP4A2 ZNHIT2 KCNN1 GFY BICRA CCR6 TM4SF19 PLK2 CCER2 OR6P1 DNAJC13 TTLL4 FAAP20 CBFA2T3 DTX1 CYTH4 PRR29 ECI1 ADCY7 RAB42 JSRP1 CCDC9B CPA3 ARHGAP27 TREML2 BLVRA PPP2R5A SH2D7 MICAL2 CD19 MAGI2 RFX1 TET3 NOSTRIN CBLN4 TNNI1 LPAR5 BCDIN3D MPO PELI1 R3HCC1L NCOA2 DNAH17 ASAP1 PTCRA CCSER2 JAK3 RASSF10 GARIN3 PATL2 NKAPL TMEM210 TSPAN18 SUSD6 CD248 CARD11 PRKAR1A FOXN3 PSD4 MEF2D ZFAT R3HCC1 LOC728743 SH3BGRL3 PIK3CD ADAR CEND1 CDHR2 ZMIZ1 BIK RIN1 ZNF513 SLC12A6 TIAM1 JAM2 LINGO4 SORL1 MYL12A TMEM240 DOK2 CTSZ KLHL21 KDM6B AEN MIDEAS SOX18 RHOG GPSM2 CUEDC1 ITGAD ANKRD11 ELOVL4 PPAN IL10 HIVEP2 BAZ2A TAGLN2 SEMA4C ARSG CCNB1 HLA-DRA ZSCAN1 ZNF721 GATAD2B P2RX1 CLDN11 PEAR1 KCNK15 CXXC5 MYBPH PRKCQ TJP2 IFITM10 SLC2A9 FPR1 KLHDC1 SERPINB9 ADGRL2 MAFK PADI4 IFI30 APOBR GGACT GPCPD1 ST18 CD22 POLR2C ZNF679 ZNF395 RNMT HHIP SELENOO RNF144A RFTN1 NACC1 CYRIA MAML1 JCHAIN IDNK GPR65 SIT1 RNF149 FAM13A B2M CD72 NAA30 TNFRSF13B ZBTB7B CD300LB DENND2D NKG7 RAB7A SLC49A3 OCSTAMP ZFPM2 CPEB3 MYO5C NLGN1 RAB27B DPEP2 STAT5B HOXB4 PLIN2 ZNF471 WDR19 TRIM26 CBX4 ATF3 PPP6R1 POLR2E OSBPL3 FYN HMGB1 ITPRIP ADORA2A CLMB CUL1 SYTL3 DCLK3 CRISPLD1 ARMH4 KIF3B ZNF865 QPRT INTS1 RAB13 SOX13 TRPS1 RHOF OAS3 DNAJC4 PLD4 WNT10A FSD2 PRDX6 TNN BIN2 RIPOR2 PSMA6 NDUFA12 KLF12 PLEKHG1 GRK2 TMT1A CCDC57 MPEG1 HECTD4 XPO1 SHANK1 APBB1IP CHRM1 FOXJ2 RAI1 SSH3 FAM174C MST1R ZBTB20 HERC1 SMAD1 MAP3K14 CD38 PRRT2 ZNF668 RNF19A ZNF442 JAK1 LCN6 MRGPRD SERTAD2 CHD4 HPS6 GPR161 FRYL SH2D3C PIM3 RBM45 VWA7 RALB MSS51 ERCC4 PISD NACC2 TRPM2 NRROS HPGDS YPEL4 WDFY4 VWF WDR53 MGAT4C IRF2BPL ANGPT4 SH3BP2 FOXJ3 LILRB1 TNS3 CHRNB1 YES1 MAS1L LIME1 TTC33 NUGGC FAM168A CEMIP CYTIP STXBP3 CLEC12A ZFP36L1 PIK3C2B RCBTB1 SLC25A20 TXK SLC27A3 SMIM14 TMEM63B PPP1R16B AHDC1 GNG12 ARHGEF18 ISG20 ITGAX TKTL2 TLR9 QSER1 INSC IFIT1B CHRNA6 SH3TC1 PYM1 HDGFL1 ABHD13 IL18RAP EIF3G SLCO4A1 PCGF3 UNC13D MBTD1 ZNF592 CD48 KLHL30 PLA2G5 PLCH1 SH2B2 JMJD8 EGF SLMAP NFKBID DYRK1A TMEM14A BCL9 SFXN2 CLNK ROBO4 KCTD11 GPRIN2 NFIA SKIDA1 LHX2 FKBP5 RAB19 WASF2 STARD13 GSG1L2 LCK LTBR FPR3 CPNE3 RFFL CAPG IRF2 IFITM1 CMTM2 CFAP20DC NOD2 PACSIN2 CD5 HECW1 RAG1 BLK CHST10 TNFRSF10A B4GALT1 MARCHF3 FOXN2 SLC7A1 SNAPC5 TNRC6B ANKAR EDN2 GPS2 CEP68 FBXL14 ZBTB38 PAFAH2 TRIM22 ADCY3 PPP1R10 RHOT2 FAM53B GNB1 HSPA1L GSTT1 PACSIN1 TMEM26 OXCT1 CLEC14A MEOX2 ZHX2 C5AR2 MAN1C1 HDLBP SEMA5B HHLA2 CPLANE2 BCAR3 IL23A MOB2 C10orf71 SELPLG NRIP1 PRDM2 DDX6 TRERF1 B3GNT8 CD177 GIMAP7 MS4A5 ATP8B4 PPM1E TTC39C NPY1R LMO2 CERS4 PDHB CCDC97 RIMS3 HOXA5 SCAF11 SLC29A3 RAB26 PHLDB3 SOX15 TRPM8 PTPN7 APOL6 MEPCE XYLT2 SULT1B1 GNG7 N4BP3 GPR151 POU2AF1 CPQ NDFIP1 A2M GALNT17 OR5A2 CTCF SLFN13 SLC9D1 SLAMF8 TMOD3 B3GALT4 GPR25 EMC9 MYH9 FCER2 GP9 CERK RHEX DCUN1D3 PAG1 PIK3R5 PLXNA4 IFRD1 IGFLR1 GNB5 AKNA RASSF4 HOXD11 IKZF1 ACSL1 VPS37C S100Z TACSTD2 EPB41L3 MOB3A H1-0 CHD6 SOX17 FGFBP2 KRCC1 EPS8L2 ZBTB2 KSR1 PER2 DENND2B IL1R1 PGAP1 PRKCH BCO1 NYNRIN NDST1 MAP1S DNAJC5B TBK1 ACTB GNA11 HLCS A4GALT PACS1 EFNB3 NEK10 MAP2K1 HP1BP3 FGD2 SMIM3 PTPN6 RABGAP1L FAM177B RNF2 MROH6 LPP TRAF1 MTHFR MYO15A MED9 ZBTB17 ARHGAP31 ERVH48-1 PDLIM2 DZIP3 ARPC1B TRIM65 CCSER1 KATNB1 NOD1 EXTL3 WDFY1 CCL1 KANK2 PAQR8 TRPV4 STK17B ACY3 SMARCE1 TNF ZC3H7A PLEKHF1 CNOT12 RPP21 RPN1 ZP1 NUMA1 FAR1 RAB38 FXYD2 PLEKHA6 BTBD3 SIPA1L3 LIMD2 TIFAB RUNX1 NEK7 HS3ST2 ESR1 UCP2 HAUS5 PNMA1 CNR2 VPREB1 CCL26 SPOPL WFIKKN1 ITGA4 BMPR1A AOX1 S1PR4 ASH1L COQ8A TRIM2 SLC17A9 NCAM2 ZBTB7A STAMBPL1 NHLRC4 ZNF217 NOX3 KAZALD1 PSTPIP2
Column: 10238_2023_1053_MOESM6_ESM.xlsx-DMGs_t1VSt0-Unnamed_8
Caption: Supplementary file6 (XLSX 339 KB)

Genes (645): LSM12 AMBRA1 DNMBP IL7R ST3GAL2 NAT8 CCDC83 ZNF343 SH3BP2 CD38 PAPLN GSTT1 NR2C2 GPR19 CD48 JCAD TMEM63A SGF29 RIMS3 SFMBT2 PRKG2 ODAD4 REM2 NKG7 KLRG1 CHD4 PLIN2 KLHL9 LASP1 ADAM19 CEP97 GNB1 TNS3 ATOSB MED9 SAMD1 HOXA5 PEAK1 FRYL RIPOR2 GPRIN2 CLEC12A TBATA MAFK MAS1L TUBB1 MYO1F BCO1 CLEC17A HOXB2 SH2D3C ACOX2 TMEM196 TBC1D16 ADGRG7 LINGO3 CLDN15 S1PR4 LPIN1 ZNF141 TBX6 CSRNP1 TRIM26 MAP2K1 RNF2 LIMD2 CELSR3 LGALS1 SELP DUSP7 LIN9 MSTO1 TRIM65 PCM1 RASA3 ARAP1 ZNF70 ITGA4 FAM169A GNG12 CNOT12 SMARCE1 CD72 ZDHHC1 MCRS1 ABCB6 MAP1LC3B2 MARCHF8 LIPH TRPM2 DCP1A CABLES1 PTPN6 SLC7A14 AQP8 ANKRD39 CLDN6 CSF2RB RORA RAG1 CTDSPL2 RASGEF1A RAI1 CNR2 NPR2 SEMA4C COL27A1 STK40 CASR GNMT PSMA6 KRT6A PPP1R10 RHEX TOP1MT ZNF668 R3HCC1L CNTN2 STAMBPL1 SH3BP4 CCDC126 RIPPLY2 PPM1E NRG4 FGD2 MEPCE RALGPS2 WDTC1 S100B PRR18 RILPL2 EPHB4 JAML PSMB6 EIF3G OAS3 COQ8A ADCY7 CPEB3 EVPL KANSL1 AK1 RAB19 ABCA4 GSG1L2 SPOPL CYRIA EDN2 MPHOSPH9 GMDS SHANK1 SCAMP2 ZCCHC14 ACKR5 VWA7 GPBP1L1 HBZ FOXL2 SMIM20 CHD6 ARHGAP27 TMEM151A ANKRD27 PHLDB3 CLN8 RALB GATAD2B MARCHF3 ARMH3 S100A9 TIE1 PCYT1A CMC2 CCDC97 BCL2L10 IL7 LHFPL2 CEP68 CLDN25 SNED1 LINGO4 KLHL30 BSN CUL1 KRT79 PYROXD2 IFIT2 GNG7 EVA1B CFAP70 SOX13 SLC14A2 RXFP4 GCNT2 KIF3B FAR1 RASSF4 CAMKV EIF2S2 RFX1 TAGLN2 MRPL28 PIK3CD RSPH9 ALKBH8 MYH9 ZDHHC22 LIPT2 RCBTB1 ZNF395 RNF220 CERS4 CRHBP HMHB1 PTGR3 TEAD3 PLXNB2 SH2D7 CD248 REN KRTAP5-9 TP73 DPEP2 ZBTB7B PACSIN1 TNF TNK1 THOC1 BCL3 PTGDR2 CERK NACC1 ARHGAP31 DOK2 BCL9 PLCB4 POLR2H GDF3 CYTH4 ZBTB12 OR5D18 PLA2G5 PSORS1C1 LCT IL3 SLC25A30 KCTD11 TRAK2 MAP1A CD300LB LAPTM5 IL1R1 ITPRIP GPRIN3 DGKD FGFBP2 SELPLG C1orf21 OR5A2 RPP21 VWF TJP2 ETFBKMT DAB2 MICALL1 MTHFR MSS51 H1-0 MAP1S CCND1 EXOC2 TPX2 LY6G5C FSD2 MTCL2 TMED4 ARHGEF18 FAM110B ANGPT4 ZNF474 CCR6 SIPA1L3 CD5 CD1C CCDC9B ACTB GLIS3 AGPAT3 CEACAM21 HOXB3 NEK7 GALNT13 SEMA6A RFX4 ADRA2C KLHL21 PTCRA MED26 TAOK3 EGF ADCY1 ROBO4 B3GALT4 ASAP1 SLC25A34 ZNF592 FAM167A SLC20A2 TPM4 TMEM240 GSE1 CHRNA5 SPAG17 ISG20 MOXD1 FHL2 PCGF3 RHCG RUSF1 HECW2 GLYATL2 SPDYC TMEM45B CFAP73 RNF144A CCDC8 CABP4 ZNF710 PLEKHG3 MROH6 ATP11B ETAA1 GPR179 POU2F2 KLHDC7B MACC1 HDHD2 ZNF696 QSER1 SPNS2 FAM219B GIPC2 AFF3 RAPGEF5 PALS1 SPSB1 TRPM8 SH2B2 ZDHHC5 TEX261 KRTAP24-1 IFITM1 F2RL3 DYNLRB2 MAP3K14 HLA-DMA CHD9 CBLN4 ARPC1B CDH5 PRR29 SLC12A6 PROC KPNA3 SS18L2 CCKBR FFAR3 PDZK1IP1 PGLYRP2 CCNB1 CNPY3 LFNG NR5A1 IL12RB2 FOXJ3 SYNPO RGS18 SNN SLC37A1 LPIN2 ZFP37 GNB5 KSR1 NKX1-2 ADRB3 NOSIP AVP HFE TM4SF1 BOC NRIP1 PDLIM1 H1-1 STAT5A SLC40A1 ADPRH RNF26 SFRP5 FAM163B BTBD3 ZNF721 KIAA2013 TNN ZNF233 MRGPRD PADI4 NARS1 HOXC13 AIFM2 OTX2 INSC RHEB DENND2B DNAJC13 CCDC61 ZBTB9 ZNF287 TNFRSF10A CPQ ITGA2B PRKCQ ZFP2 SLC2A9 POU2AF1 DZANK1 ABHD13 ELK3 TCAF1 KIF20B DNASE1L2 ITGAD TLCD5 HPS6 ZBTB38 HMGB1 IFI44L ECI1 MPZL3 NKX2-3 PLEKHA6 FHL3 AMOTL2 ZNF215 NYNRIN CRYBB1 KATNB1 TIMP2 PIK3C2B CYRIB GNA11 KCNJ5 GZMA PLVAP RFFL SEMA6D NDFIP1 GFY VENTX PSD4 CLEC3B SLC5A5 RPSA2 MGMT MACROD1 KCNE4 GPSM2 MYCT1 DNAH17 SORBS3 RAB7A STAB1 JAK3 PSTPIP2 CPA3 CUEDC1 LMNA TPST2 MBOAT2 NGF OXCT1 CALN1 TNRC6B PFN3 PITPNA NOD1 LDB1 STK17B LPAR5 SMCO4 ZNF300 CCER2 SLITRK3 ATN1 HOXD3 WDR53 KLHDC1 PER2 XKR5 PDHB NOP53 ACSL1 SLC10A5 HLA-DRA TAFA2 ADGRA1 ZMIZ1 IRF6 UBR3 ADAR KLHDC8B IGFLR1 NRIP2 WDFY1 PAG1 HSD17B11 PDE4D SHCBP1L TSPYL5 ADAMTS10 TNNI1 LPP BICRA TRIM40 RMDN3 VPREB1 ARHGAP33 YWHAG FNBP1 SERPINB6 ESR1 DDIT4 RBM47 WFIKKN1 HPGDS DEFB134 HHIP AKNA SPDEF ISCA1 CCL5 CCL26 KRCC1 NIBAN1 TM9SF2 FOXA1 RHOG JAK1 CCDC57 CHRNA6 PLSCR5 ERCC4 EFNA3 PLD4 GALNT3 BGLAP ZC3H7A EML2 NFIA ANO9 DGKA LGI2 B3GNT8 TNR ACR RAF1 STAT5B LCN6 JSRP1 DAAM1 PLCH1 HECTD4 TIFAB DZIP3 PTPN14 MFSD6 IRF2 EIF4G3 NCOA2 HIVEP2 FNDC3A SLC4A5 PEAR1 ABCG2 CXXC5 ARID5B POLR2C PPP2R5B HDLBP LNPEP NKAPL PPP1R16B ZC3H12A FZD2 MAPRE3 FAR2 BRAF BMI1 EBPL KLF12 FAM53B TMED2 ARHGAP22 NPPA DYRK1A CORO2A TCEA2 NUGGC SESN2 PROSER2 B4GALT1 PACSIN2 IRF1 C20orf141 CBLN2 PYM1 TRIM15 RPP25 OR2H2 HLCS TIAM1 TNPO2 ALDH3B1 KANK2 HS3ST3A1 CORO1C SUSD6 CMYA5 ATP10D OSBPL3 ZG16B EGLN2 BLVRA PRR5L NKX6-1 MT1H CMC1 NIBAN2 FABP12 APOBEC3B ZNF513 FXYD2 HIP1R KDM6B MAGI2 RBM45
Column: 10238_2023_1053_MOESM6_ESM.xlsx-DMGs_t2VSt0-UCSC_RefGene_Name
Caption: Supplementary file6 (XLSX 339 KB)

Genes (1037): CDC42BPB PPP1R10 SFMBT2 DZIP3 CMPK2 MROH6 PACSIN2 MAPRE3 PRR19 CCDC97 DDX39A CPA3 SGIP1 LPIN1 SNED1 LBH IRF2 PGM1 LPIN3 DIPK2A TAB2 CNN3 AMOTL2 WIPF2 MINPP1 STAT4 TENT5C CD177 FOCAD CD36 CTBP2 MYBPHL STAT5B PCNX4 NR2C2 SPOPL TMEM63A HOXA5 NKX2-4 ADAM19 AQP8 GNMT DRD4 ZNF880 CD300LB FAM222A CYP8B1 SBNO2 KANK2 ATP10A NOD1 C1orf115 CAPG RPTN ITLN1 ZFP42 OR51I1 DYRK1A RAB19 EDDM3A RABEPK TRPM2 LGALS1 KRT6B RBP4 RPH3AL GLIS3 FN3K CCDC47 NCOA2 SRP72 OR10G7 PLCB4 PLA2G4A ANGPT4 GDF7 ADRB2 CLDN25 GAPT SEPHS2 ABHD13 ZNF280B STYK1 PCNA SLC25A30 TRIM59 RGS18 SLC36A1 EVPL KCNIP4 FAM167A DOK2 EIF2S1 CACNA1E FAM228A GSTA4 MFN1 INSC WNT10A MACC1 TRIM25 PGM2 CCR6 SPIB RCN1 ZNF462 SERPINB6 REST METTL24 ZBTB18 SHCBP1L ADGRD1 SLC16A14 MARCHF3 TNN CCDC8 RPP21 BHLHE40 IL1R1 PFN3 ANKRD9 TNRC18 IL18RAP TRAK2 RASSF3 SLC20A2 C10orf71 CHID1 CYB5R1 AIFM2 IFITM1 HTR1A ZNF668 RFFL RBM45 PLCH1 PRPF39 APMAP CDH6 NUGGC RXFP4 NCAPD2 ESRRG ZNF225 CA7 EIF4G3 CMIP TAF3 ATP10D ADAMTS10 SLC4A1 AARS1 PTPRQ SOS2 NAPSA MYL7 PARPBP CEP68 DCN SLC7A1 TPX2 CDIP1 C1orf21 DDX1 LHFPL2 DNAJC13 SNTG2 CLEC3B C21orf140 KLHDC1 TMEM140 MDC1 IL20 ARHGEF28 ABCB6 ARAP1 OR52M1 CFAP73 CTDSPL2 DPP6 POGLUT3 RNF2 PPEF2 STK39 TINAGL1 FAAP20 PPP1R16B MAGI2 ESPN USP15 MAFK PALS1 FAR2 SALL2 EPS15 CD70 MIMS2 CCDC9B CAMSAP1 SH3RF1 MAS1L MACIR SNX27 TNR ISCA1 SEMA6D MYO1F RPL37 MBOAT4 PLEKHG2 STARD3NL BCO1 SEMA6A HDAC4 SUSD6 CD72 IFIT5 MICALL1 MEGF9 TRABD CCL1 PIK3CD MARCHF8 CLDN4 RASGRP3 ABCG2 NOL10 GPR3 FXYD2 EVPLL SLC2A10 C20orf141 TBX21 WASL TNIP1 SPSB1 RAB7A H1-8 PAG1 ZNF679 SLC38A2 ITPRIP GSTT1 TMEM63C FRYL MYL10 ID4 LHX1 ARHGAP15 TRPM8 CELA2A ACSL1 RBFOX3 MMP7 PCDHB15 ACVRL1 CABP4 TMEM45B NOP53 CMBL TMEM41A KDSR ARHGEF15 ITK FCER1G IVNS1ABP TNFRSF11B CYRIA TUBB1 MACROH2A2 ZC3H7B FAM53B GNG12 PIWIL4 WNT5B JAML PHLDA2 KRT79 TLCD5 C22orf15 OTUD4 ZBTB38 CORO1C DPPA4 ERO1B S100A12 PURB ANKRD39 B3GNT8 SGF29 CD5 PRKD3 VWA7 LFNG GGTA1 KATNB1 EGLN2 IRF2BP1 IL17REL NLRC5 DAGLA GHITM SLC25A34 TNF ZFP3 GRB10 HAPLN3 ARMH3 SETD1A ZBTB20 NAGLU TICAM1 CLEC17A IL7R TFF2 ASPG GNB1 NUDT5 ANKIB1 WDFY1 ZKSCAN1 ACTR3C MED9 ATP10B GAST ESR1 BGLAP SLC6A19 HECTD4 SPECC1 FERMT1 CD38 APOBEC2 CD1C TFF1 ARHGAP27 TJP2 FBXO27 S100B AMPD3 MPHOSPH9 NDFIP1 TMEM156 RAB25 LINGO3 NRIP3 PLXNA2 KLF1 HAMP EOMES TRIM26 PTP4A2 NAXD DUSP14 DPEP2 HECA GNB5 SRD5A2 MFSD6 OLFML3 PPP2R5B PCK1 ZNF704 ADORA2B TMEM109 ARIH2 AFF3 CTNNAL1 GDPD5 COX6B2 SOWAHA CAMKV FBXO6 SPARC SEMA4G TRAT1 HTR1B MS4A8 TNS1 SH3TC2 NPR2 HGSNAT RNF112 PCGF3 TBC1D1 BRINP3 LAG3 FAM169A PLD4 NPAS2 CD5L CXCL8 SPTBN1 ATOSB IL1A GZMA AKAP5 ARL9 RNF220 HSPA1L PACSIN1 KCNJ6 THEM4 CNR2 TMEM14A ZNF592 CDH12 IDNK C11orf16 MAP1LC3B2 SLC8A1 RAB3GAP1 MEGF11 GPR55 KLRG1 GCNT2 ATN1 TSPAN18 HMGB1 THRAP3 UGCG ECI1 M1AP KSR1 SLIT3 CHAF1B ADGRB2 B3GALT4 AFF4 GNG7 DAAM1 VSTM2A HYI IRS2 MGAT3 TAFA2 SLC5A11 CREG1 DECR2 CRHBP FHL2 ZSWIM8 TLR5 CSF2 ATP23 HPS6 ACR NYNRIN TMPRSS12 UBXN2A PDHB SLCO4A1 ZNF641 EGF TUBA1B ZBTB47 PLA1A LYRM9 MERTK VWF ZNF697 TNK2 EPDR1 RSPH9 R3HCC1L IFITM3 ZC3HAV1L SCGB3A1 SLC5A5 AQP1 ZNF18 GRIN3A TNRC6B CCL26 BTBD2 IGFLR1 SPDYC LPP CLK3 CCNJL APBB1IP NPPA CDYL2 KLF4 NRG4 ELFN1 AREL1 COL22A1 RNF114 PTGDR2 NUMA1 DDX60 PTGER2 SESTD1 CETP CDC42EP4 OR52I2 LNPK SULT1B1 CSRNP1 NAB1 USP31 ARGFX ARHGEF37 CLEC2B HRCT1 MRTFA SMCO4 HSD17B11 CCL2 ARVCF MED13L SOST SERTAD2 WHAMM KCNE4 PEAR1 DOK4 ZNF141 CBLN4 TMEM144 TOMM34 LAMB1 STBD1 UBL4B PKP3 GBE1 KRT31 NUDT14 PSTPIP2 HELZ CDCA2 STAMBPL1 SGPL1 KCNK12 CMYA5 ENKUR BARHL2 ZG16B H1-0 SH2D7 LCE6A ADIPOR2 TRAF7 S100A9 JAZF1 CHD9 SULT1C4 SYT12 SWSAP1 PAQR5 RIPOR2 ARHGEF18 FLI1 SLC4A5 SLC25A33 CNGA4 RAPGEF2 ZNF600 OR5F1 NKX2-3 STON2 CHST3 KAT6B RPL35 WDR53 WIPF1 CCDC126 JCAD TPST2 CA3 LYPD6B TNS3 COX6A2 ALAD SGMS1 SMIM14 PPM1A LRRC8C EXTL3 DBT ANXA6 PRRT2 SEMA4C LVRN ITGA4 TNFRSF10A VOPP1 NKG7 PATJ ELFN2 STK3 RBM47 ZMYM1 GPRIN3 ZNF467 CDH5 CCL5 RHAG TNFSF18 ABHD4 SAMD13 PATL2 LRRC3B OSBPL7 HFE IKBKB CXCL13 TRIM15 TACC1 KLHL9 PLEKHA6 SNORC RNF144A TBATA ADGRA1 TAOK3 GMNN CNTN2 PTGDR PDLIM1 POU2F1 FILIP1 BCAR3 LSM12 AKNA ZNF491 PYROXD2 FOXJ2 PEX11G MEF2D CLDN15 TMC1 RHO CHRNA6 LASP1 F5 ZC3H7A NPL PLBD1 KLHL29 SLC37A1 RASGEF1A TM4SF19 IFIT2 NAT8 RASGEF1B CALN1 ADGRG7 PINK1 BLVRA LRRN4 CXXC5 GBF1 MICAL2 ANKRD11 SH2B3 SIK3 CENPV TGFBR3 A4GALT ABCA4 RPS11 SPTSSB RHEB TMEM240 KRT1 SOX13 SEMA4B RBM20 AGPAT4 KANSL1 TIE1 SLC10A5 SVIL SEC22C BAZ2A RAPGEF5 CYS1 DCDC2B SOX14 SOCS6 ZNF474 HSPB1 CHD6 GLIPR1 LALBA ZNF777 MAPK12 MAP1A GPRC5A IL13 PPP1R3B OR10J1 CACNG2 FPR2 CRACDL SLC2A9 BPIFB1 ETFBKMT ANKRD52 NIBAN2 ZNF710 OSBPL3 MTHFR TM4SF1 HLA-DMA CEACAM21 ULK4 PGLYRP2 GPBP1L1 ZNF35 VGLL4 CALML3 CLN8 NCMAP RHPN2 STK40 TXNIP FOXJ3 UCN2 RCBTB1 LAPTM5 TTC12 PHLDB3 TMTC1 GDF3 BLOC1S1 ACOX2 DHX32 C3AR1 DBR1 MED26 GUCY1B1 SGCB ARID3C IDI1 MEOX2 PAPLN ASPNAT FRMPD1 CLDN6 MAN2A2 CTSZ GATA5 FAM167B S100A16 IKZF4 KIF5B KIF5A PITPNA TLE2 CBFA2T2 ZHX3 JAK3 JSRP1 ATF3 CDHR4 COX7A1 PSMA6 TOR4A DAB2 EP400 H2BC14 HBZ SEMA5A CNOT12 PCGF5 VRK1 GRHL3 TEF DISP1 OR13C2 ZNF366 KAT2B ZAP70 ALDOC CMC2 KRTAP24-1 ANKRD30B POU2F2 STK11 TNPO1 H3C6 MAMDC4 EXOC2 CAVIN2 EFNB3 VIL1 TCN2 ACKR2 LPIN2 BCL6 ZNF24 ELAVL1 TMEM210 C1QTNF12 HOXA3 UNC13D LIN28B GALNT2 HTRA4 KCNIP1 KRCC1 NOSIP TCEA2 NRIP1 NUCB2 GLIS1 NR4A2 CCDC85C SFMBT1 MAP3K14 RGS14 HYCC1 GPR132 VMP1 BARX2 FAM110B CYTH4 COMMD3 FOXC1 H2BC11 OR5B21 BOK ABHD18 USP12 KIAA1549L PRKCQ CDH18 ZC3H12A RPP25 CCKBR SMPD3 ALPL KRT15 RFX1 STK17B TRPS1 TFR2 MEF2C SOX15 RAC2 ZBTB7B WDR54 CCNY PPIF PLIN2 KGD4 KAZALD1 ST3GAL2 ZFAND2A NKAPL HSD11B1 CPNE2 ZNF300 ICOS GTSF1 ZNRF4 TET1 FGF12 NRIP2 PMVK SETX IL27RA CPQ TLR6 PDE4D COMMD6 ZBTB32 FYN C2orf68 SLC40A1 UBA7 DGKD DYNLT5 SFRP2 NSUN7 ZNF486 KLHL14 PCBP4 FAM81A QRFP PLEKHG1 S100A2 ASNSD1 MYH9 CYFIP1 ALX3 DTX3 FGF17 BATF HIVEP2 OR10S1 ADIRF CREB5 UBAC1 PTPN6 ROBO4 TMEM132C SMIM3 CD93 DAPK2 RALA PRR11 FAXDC2 SLFN5 CYP4F22 DMRT1 GKN1 TMEM132D ZNF395 TBC1D16 MFHAS1 SNTG1 GALNT14 NACC1 STAB1 KIF3B PRR29 ZBTB12 AQP12A CDC42EP3 ADAMTSL2 FARS2 BCL9 PSORS1C1 NPPC SIPA1L3 ZNFX1 CYRIB TNFRSF9 RLN3 LMO3 MGAT4C CMC1 HIC1 C19orf67 RNF215 BBS1 CEP85L HACD1 MESP1 CSF2RB ITGA2B KLF12 PM20D1 PSMD8 GPR19 FIGNL2 REN CCDC152 FOXN3 RGS17 ATAD1 NTSR2 ZMIZ1 ACKR5 FNBP1 CSTA ECRG4 GPX2 IFIT1B KCTD11 ARHGAP19 FEV SLC68A1 FKBP8 ADHFE1 FAR1 SORCS2 COL16A1 REM2 CHD7 RNF157 LCN6 SH2B2 PDZK1IP1 CERK MSX1 CHRM3 FCRLA SLC14A2 RASSF10 MOB3B NFIA TIAM1 TRIL IL19 ADPRH SPMIP4 TEX2 TEC CUEDC1 SH3BP4 KCNE3 PLA2G5 LMNA EMSY MAN1C1 TIFA GAS1 PCED1B DTX1 ANKRD34B PRR5L ZNF518B ADCY7 HLA-DRA OR5A1 HOXB3 IL7 NR0B2 HORMAD2 PLIN5 ZNF729 VSTM5 MSANTD3 SFRP1 ARHGEF17 ACOXL ART4 NOTCH4 MYH10 PEAK1 PAFAH1B1 SNX13 TRERF1 MXD1 SPATS1 MEGF8 CCER2 ADGRL2 TRIOBP LAPTM4A ARPC1B ADM2
Column: 10238_2023_1053_MOESM6_ESM.xlsx-DMGs_t3VSt0-UCSC_RefGene_Name
Caption: Supplementary file6 (XLSX 339 KB)

Genes (747): PDYN SRD5A2 PTPRZ1 KLRG1 STK40 MPHOSPH9 TBC1D16 CDH17 THY1 RIPOR2 MROH6 HOXC13 ADRA2B ECRG4 WNT9B RBM20 TNS1 POU2F3 GPR45 GPR20 TRAK2 WHAMM SPSB4 SHC3 STX1B VMP1 TBX15 MACIR ARHGEF17 ZNF354C CDH5 CCK MATK SLC7A2 SUSD6 HECW2 CEND1 TEC ABHD13 TRH ZIC1 DAB2IP ARHGEF37 GAPT CDH9 CD81 RINL JAML SLC68A1 SMPD3 ANKH ARVCF GDPD5 LHFPL2 MAN2A2 DBH BRINP2 CPNE3 LRATD1 UBA7 ZNF592 EPS15 MOB3B DACT2 CS PSORS1C1 GATAD2A ACR GRM3 TM4SF5 DUSP16 ARHGEF28 MARCHF8 SPSB1 JAK1 NUCB2 DPYSL5 ACSL1 FOXG1 FAR2 GPR152 EXTL3 TASOR2 CLVS1 GNG7 JCAD FOCAD NKX2-4 MARCHF11 GOLT1A C19orf81 TMPRSS12 BCL9 IVNS1ABP TRPM1 SSH3 FBXO6 IL1R1 RAI1 EIF3G KRCC1 IDO1 PLEKHH2 ZNF177 TNN EIF4G3 PALS1 NPL PATL2 BRINP3 NCOA2 OR52B6 ADAMTS16 NDST1 NACC1 PCGF3 ASNSD1 CAVIN1 H6PD MYRIP NEUROD1 ALPL KLHL29 CCER2 SGF29 HIVEP2 KCNJ6 CMTM2 EPGN GPRIN3 CLEC2B HAPLN3 ADORA2A CERK CD38 SLFN12L PRR9 CMC1 CLEC17A PROCR A2M GNB5 DDX60 NAT8 SULT4A1 SH2D3C SLC7A1 ZNF300 HTRA4 SLC7A8 ARPC1B PER1 MTMR7 B3GNT8 STAT5B PEX5L SPOPL H1-1 GATAD2B PACSIN1 CYTIP FBXO39 RHEX SLAMF8 TLR1 ARHGAP15 NRIP2 RPH3AL KCNN2 GIMAP8 KIF3B NKAPL CTDSPL2 PLEKHG3 MARCHF1 TP73 DOK2 ZBTB20 ABHD18 MCOLN2 PCDH17 PIGZ ZIC5 PLEKHA6 TRERF1 KRT15 GNAI1 C10orf71 ALLC AGPAT4 SMIM3 CDIP1 DGKI HOXD9 CD8A OSBPL1A ISCA1 HBZ HOXD10 VPREB1 B3GALT4 MRPL14 FRYL NPBWR1 LPP ATP10A RFFL SLCO4A1 CD5 PRR5L SCN9A ST3GAL2 TRIM59 NUMA1 TNR ZNF395 PRKCQ PTGER2 LRRC72 ZNF154 CCL26 RAB3GAP1 ASH1L CRHBP GALNT13 DPYSL4 HFE RALB RFX1 CMYA5 TEX2 TAFA2 CELA2A CTXN2 HOXB3 RNF2 TMEM45B ZDHHC22 ADAM30 SATB1 IL33R TMEM233 C5orf58 NRIP1 ZMYM1 TMEM151A KLF1 CLDN15 HMGB1 S100A10 RGCC KLHL21 SLITRK3 CHRNA6 FAM181B FBXL12 RBFOX3 PLIN2 PDE4C DZANK1 FOXE1 WFDC2 FCER1G ZNF721 LINGO4 PLEK2 POU2AF2 DRC11 CEACAM21 HECTD4 RASSF9 TPST2 SMCO4 CCL5 RCBTB1 FAM169A ESRP2 PDZK1IP1 SLC32A1 APOBEC2 SLC40A1 GLYATL2 TRIL TESPA1 SHANK1 JAZF1 ZNF704 MGAT3 AP1M2 CACNA2D2 TLCD5 ITPRIP FKBP5 ZBTB8B STON2 ATN1 PAK2 NUGGC RNF149 FAM184B ASCL2 DMRTA2 SEC22C CRABP1 CSNK1G2 ADHFE1 FAM110B CNN3 HOXA3 STK32C SNED1 AKR1E2 PLCH1 RNF44 LYPD6B DAGLA AIFM2 SLC25A30 SULT1B1 RAB19 PTPN21 EEF2K JSRP1 BOC CNGA4 RNF220 PLEKHG2 DNAH17 ABCG2 LTF ACTB GRID2 CFTR NPR2 BCL2L10 SH3BGRL3 PCDHB2 DDX1 ZNF287 TMC1 PSMA6 SIPA1L3 GJA1 GDNF CFAP161 CMC2 GPR55 DCHS1 ANKRD39 PIP5K1B NKX1-1 MAS1L IRF2BP1 ZMIZ1 CRACDL RHOG PCYT1A SETD1A ZNF454 FAM53B HS6ST1 MICAL2 OSBPL3 CABCOCO1 ADAMTSL5 EXOC2 DPEP2 CYP4F22 TBXT VWF PRR29 ZNFX1 PKHD1L1 GPR132 CELSR3 RAB7A TTBK1 GLIPR1 RSPO1 MGMT TACC1 CPA3 PHTF1 IFITM3 OTUD4 ANKIB1 CDO1 IGFLR1 ANKRD9 CNOT12 CDH18 ZNF697 TOPAZ1 SYTL1 KCTD11 CFAP95 RNF144A REM1 MSS51 RHO WFIKKN2 DAAM2 SNTB1 OR5A2 LPIN1 GNG12 PCK1 DBX1 MARCHF3 EGFLAM KLF12 NR2E1 CDCA2 FZD2 FOXN3 PRDM5 HAMP ZFP2 SLC6A19 BGLAP ANP32B SLC4A5 LRAT ELAVL2 NOSIP LBH CCKBR PPP1R14A JAK3 DGKD FAR1 RPS11 CFAP73 RBM47 SLC5A11 IFIT1B RSPO2 ARAP1 SERPINB6 HDLBP PGM1 IFIT2 MS4A5 ATP10D SYCP2L HTR1A TRIM15 NACC2 NOD1 HBM CRABP2 KANK2 SLC2A9 HOXD12 FSIP1 DPPA4 LCK ANGPT4 PHOX2A NRROS NOP53 SLC14A2 ADCY7 ACTL9 ZBTB38 SGMS1 ZFP37 HOXD4 ITGA4 VSTM2A CSRNP1 STBD1 TCAF1 ARHGAP27 DRC1 C4BPA STK11 BMP7 C20orf141 NLRC5 OVCH1 ALX4 RCSD1 ACKR5 SPARC EIF2S1 HOXD3 STEAP4 GALR1 ALDH1L1 CERS4 KSR1 CUL1 GCNT2 SLC20A2 NEK7 PSTPIP2 PTGDR2 TNRC6B DEMA1 CD4 FAAP20 TM4SF19 CEP68 PTGDR PAPLN SH3BP4 S1PR4 QRFPR LVRN ANKRD11 CYRIA PAG1 ALDH1A3 ASIC2 CCR6 CPQ PTPN6 FIGN TMEM140 ZNF285 TNS3 WDFY1 ROBO4 PACSIN2 SSBP2 PYGO1 NAALAD2 SOX11 LCP1 ZNF256 RXFP4 SESTD1 INSC MAP3K14 OPRK1 OR5A1 ABRACL CCL2 NFIA ZSCAN1 LPIN2 FOXJ3 CHD9 ZFP42 MYO1G LAPTM5 SFRP5 PIK3CD APOL6 HLF TBCD MFSD6 EN1 EFNA3 ASCL1 SESN3 CDC42EP3 VWA7 IRF6 SPDYC HEG1 CCL1 EGF WRAP73 TNXB MEGF11 PGLYRP2 KLHL9 AKNA TPX2 GPR84 SNX31 TMEM125 SERTAD2 GNB1 H3C6 SSTR1 SH2B2 DENND2D CYB5R2 FAM167A FERMT1 DAB2 COLGALT1 TRIM29 CLDN6 ARHGAP22 FAM167B LSM12 GREM1 ATAD1 SLC7A14 NDFIP1 PLD4 PLA2G4A AIM2 GSTT1 ZNF461 C22orf15 EFCAB10 CASR CYP8B1 LAG3 ADGRE1 DNAJC13 NYNRIN PMAIP1 ZNF668 ALAD FGFBP2 PER2 SLC25A20 SLC8A2 CCDC63 RASGRP3 NAV1 ZNF793 RPP21 PRDM14 TNFRSF9 SLC10A5 SLC6A1 CD300LB SHROOM1 METTL24 S100B ANKRD27 GPR19 CEP15 TMOD3 PDZRN3 MED26 PLEKHA1 ETFBKMT MGAT5 IL23A RUNX1T1 GPR65 CHRNA4 ASPG IRF2 CORO1C FNBP1 PDE4D DPP6 NGF HABP2 ZG16B TRPC6 NPPA LMNA DYRK1A ARHGEF3 FOXF2 ID4 S100A9 RLN3 PPP1R16B NR2C2 KLHDC1 GLIS1 GZMA TMEM45A APBB1IP MALSU1 HYCC1 MICALL1 PPP1R10 ARHGEF15 GATA4 OVOL2 GRHL2 MACC1 ZNF75A GDF3 PTX4 FHL2 MYH9 SLC37A1 CABP4 BCO1 CHD6 SEMA4B ZNF492 CCNY ALX1 TSPAN18 ATP6V1A AQP8 PFN3 IKZF4 TJP2 DES KGD4 PIK3CG FBXO47 CHID1 GNG11 KANSL1 TENT5C RPSA2 MYCT1 NHSL1 CLEC3B R3HCC1L BLVRA EPN3 WDR53 DZIP3 CHDH ITGB1 GPX2 RSPH9 ITLN1 NR2F2 PCNX4 ZC3H7A LRRC8C MYO1F ITGA2B LRRC8B CFAP90 KRT79 CHRM3 ADIPOR2 MED13L DLEU7 NKX2-6 C1orf21 ZNF710 CALN1 TNF HOXA4 ESRRG ERICH6B CNR2 DDA1 FAXDC2 SHISA3 ARMH3 GBP2 SPECC1 POU2F2 ESR1 GPSM2 PHGDH
Column: 10238_2023_1053_MOESM6_ESM.xlsx-DMGs_t4VSt0-UCSC_RefGene_Name
Caption: Supplementary file6 (XLSX 339 KB)

Paper: PMC10725404 (part 1 of 3)
